Paper: PMC9905305
Source: Rummagene, which extracts columns of genes from supplementary tables. Genes are given as human symbols even where the study used another organism, and not in the table's order.

Column: nihms-1862511.nxml-TABLE_I-Unnamed_0
Genes (19): RAG2 IL7R AK2 FOXN1 NHEJ1 MSN ADA LIG4 IL2RG JAK3 CD3D BCL11B RAG1 PNP FOXI3 RAC2 DCLRE1C TTC7A ZAP70

Column: nihms-1862511.nxml-TABLE_III-Genotype
Genes (11): MSN IL2RG PNP DCLRE1C RAG1 ADA AK2 CD3D JAK3 RAG2 IL7R

Column: NIHMS1862511-supplement-1.pdf-5-Genotype
Genes (6): FOXN1 ZAP70 AK2 PNP FOXI3 IL2RG

Column: NIHMS1862511-supplement-1.pdf-6-Genotype
Genes (5): IL2RG JAK3 ADA DCLRE1C RAG1
